Paper: PMC10140937
Gene lists read by software from the paper's tables and supplementary files (Rummagene). Names were converted to human gene symbols, whatever the organism studied; row order is not kept.

Column: ijms-24-07545.nxml--Symbol
Caption: brain, 19 genes were differentially expressed between control and mtDNA-supplemented-derived (autologous and heterologous) pigs (**Table 1**)  Differentially expressed genes between mtDNA-supplemented and control pig brain, heart and liver tissuesLRATPDYNMYO7ASMTNtRNA-Ser12S rRNAFGBtRNA-AlaGABRR2TMEM159PLIN5tRNA-ThrtRNA-TrpPRSS23FAM167BAIFM3TOPAZ1PDZD9ATP8SYT12PTK6MCOLN2OTOP3KIF1ARERGLTINAGELMOD1NT5ECOL16A1ISG12(A)
Genes (24): PDZD9 NT5E LRAT SMTN COL16A1 PLIN5 ELMOD1 FGB RERGL PDYN KIF1A OTOP3 MYO7A TINAG MCOLN2 PRSS23 SYT12 GABRR2 AIFM3 TOPAZ1 FAM167B MT-ATP8 LDAF1 PTK6
